Paper: PMC5010776
Source: Rummagene, which extracts columns of genes from supplementary tables. Genes are given as human symbols even where the study used another organism, and not in the table's order.

Column: v1.xml-Table_2-Gene
Genes (9): ENPP6 NPHP1 STOX2 PDLIM3 SH3RF3 FAM149A CENPU SNX25 SORBS2
